Paper: PMC12790723
Source: Rummagene, which extracts columns of genes from supplementary tables. Genes are given as human symbols even where the study used another organism, and not in the table's order.

Column: mmc1.pdf-3-Target; mmc2.pdf-9-Target
Genes (10): VSX2, ONECUT1, ALDH1A3, OTX2, CRX, RBPMS, VIM, SOX9, ALDH1A1, NRL

Column: mmc1.pdf-5-Gene; mmc2.pdf-11-Gene
Genes (20): ARR3, AIPL1, ONECUT1, FGFR1, OTX2, FGFR3, ALDH1A1, CYP26A1, CRABP2, CRX, FGF8, VSX2, ALDH1A3, SFRP1, ISL1, GAPDH, RBPMS, FGFR2, FGFR4, NRL
